Source: Rummagene, which extracts columns of genes from supplementary tables. Genes are given as human symbols even where the study used another organism, and not in the table's order.

Genes (23): CHD7, CPE, FEZF1, FGF17, FGF8, FGFR1, GNRH1, GNRHR, HESX1, KISS1, KISS1R, LEPR, LHB, NDNF, NHLH2, NR0B1, PNPLA6, RNF216, SEMA3A, SOX10, TAC3, TACR3, WDR11
Column: 2359-4292-aem-70-spe1-e250428.nxml-Table_2-Gene

Paper: PMC12668195
